Paper: PMC12202837
Source: Rummagene, which extracts columns of genes from supplementary tables. Genes are given as human symbols even where the study used another organism, and not in the table's order.

Column: CHEM-31-e202500952-s001.pdf-0-S17
Genes (5): RPS19, RPS20, RPS21, RPS24, RPS25
